Paper: PMC13227931
Source: Rummagene, which extracts columns of genes from supplementary tables. Genes are given as human symbols even where the study used another organism, and not in the table's order.

Column: NIHMS2170779-supplement-1.pdf-0-Gene; NIHMS2170779-supplement-2.pdf-20-Gene
Genes (11): ACACA, ACSL4, CD36, DGAT2, FADS1, FADS2, FASN, LDLR, SCD, SLC27A1, SREBF1
